Gene lists read by software from the paper's tables and supplementary files (Rummagene). Names were converted to human gene symbols, whatever the organism studied; row order is not kept.

Genes (72): NPTX1, BTN3A3, SMOX, FZD8, PODXL, TM4SF1, SIX1, FGF7, IFIT3, DTNA, SLC6A15, FAM180A, RND3, ITGA2, F2RL1, PLA2G4A, BTN3A2, RAD51AP1, ETV1, ARHGAP24, KIF20B, MTSS1, CCL5, CARD6, H2AC25, CYP1B1, SQOR, IL7R, BTG1, IFI27, RAB27B, SHC4, PGF, CTSS, STING1, LYPD3, BMPER, GALNT15, ABHD17C, MEDAG, SLC16A6, RTP4, CIRSR, IFIT2, KCNQ5, GJD3, TNFRSF11B, TWIST2, AHR, CCN3, VEGFC, DUSP4, H1-0, DUSP10, PTGES, FOXQ1, TTK, SLC43A3, ZMYND8, FMN1, IL1R1, SFRP1, PLAAT4, SPHKAP, BST2, OLFML1, LGALS9, STAMBPL1, TFPI2, ACKR4, NCF2, CSGALNACT1
Column: mmc4.xlsx-Sheet1-Unnamed_2
Caption: 74 common genes could potentially be drug-specific elements contributing to the broad-spectrum antiviral process (**Table S3**)  Table S3. List of 74 commonly upregulated genes in cAIMP-treated virus-infected cells potentially working as drug-specific elements, related to Figure 3

Paper: PMC10213809
